Paper: PMC3597504
Source: Rummagene, which extracts columns of genes from supplementary tables. Genes are given as human symbols even where the study used another organism, and not in the table's order.

Column: pgen.1003345.s019.doc-0-Gene_Name
Caption: with lineage-specific adaptations reinforced by the ecological constraints of their extreme environment (Text S1, **Table S7**)  Candidate genetic regions for polar bear adaptation. The genomic coordinates of each of the 100 lowest Polar Bear Accelerated Regions (PBAR) scoring regions are shown along with the dog genes, if any, that map to these regions.(DOC)  Click here for additional data file
Genes (28): ANAPC10, SH3RF2, SLC46A3, PDSS1, WASHC5, EHBP1, SERPIND1, ELAC1, PREP, RNGTT, KHDRBS1, FSHR, TMEM39B, KIAA0232, ASTN1, SNAP29, TTC3, PDE10A, VMP1, CLVS2, LCA5, USP40, PIK3R1, GMEB1, COX10, GPHN, SCMH1, NFKB1
